Paper: PMC4264695
Source: Rummagene, which extracts columns of genes from supplementary tables. Genes are given as human symbols even where the study used another organism, and not in the table's order.

Column: pone.0113937.s002.docx-0-Gene
Caption: 256 genes whose expression was statistically associated with 14-week change in Ktrans of wrist (**S1 Table**)  Genes associated with 14-week change in RA disease activity measured by DCE-MRI. (DOCX)  Click here for additional data file
Genes (231): CALM3, TM4SF1, IFT57, CD36, SEL1L3, CBLB, GTPBP8, PBX1, GAN, ZDHHC23, GABARAP, PTGIR, IL7R, TSLIG3A, ZNF135, MANF, ARHGAP6, TARS3, FCRL1, POLR3A, PCID2, PF4V1, SESN1, EMILIN2, TUBA1C, TBXA2R, EBF1, ALG5, NT5E, ZNF670, UBXN8, MAFG, ZNF667, LIMS1, ORC3, STAP1, KATNA1, LMBR1, PNKD, ZNF256, ZNF891, TAX1BP3, BEND5, SCCPDH, NUF2, RPL39, FAM167A, GAS2L1, GZMK, HACD3, KDELR1, CORO1C, MFAP3L, POU2AF1, NOC3L, EAF2, ABCC3, PLEKHA4, CHRAC1, PABPC3, IFNLR1, H2BC5, ESAM, ASAP2, PUS7, ABCD2, FTH1, ATP23, SMAGP, LEFTY1, NIFK, ASF1A, ANXA5, MAPK9, SNURF, PRKAR2B, LIX1, MON1B, CD72, PLA2G12A, PJA1, ELOVL7, SLC48A1, MRPL18, ZNF80, DBF4, RRAS2, ELP2, MEFV, PLA2G7, NTNG1, VIM, AFF3, EBPL, PTCD2, NDFIP2, BCL7A, RAMAC, PRCD, GOT1, ACAT1, GOLGA4, QSOX2, AQP10, LETMD1, NIBAN3, CD151, PPIL1, MARS2, AIFM2, MTCL2, RUFY1, TAL1, DHRS7B, CTSZ, VCAN, CFAP44, ATR, KRABD4, SLC25A42, USP36, ZNHIT3, ZNF525, NECAB2, HSPA1A, SNX1, CD300LB, SRP19, TFE3, ZDHHC7, GOLPH3L, NTAQ1, INTS13, CBFA2T2, PSMA8, NCAPH, LHX4, UBC, METTL5, EIF2A, ENAM, FASTKD1, PCDH9, CLDN5, CD79B, RPL34, SPAG16, CAPN1, RECQL, TIMELESS, SCN3A, RPP40, TRMT13, TUBA1A, PLCL1, CMTM7, IKZF3, OSTF1, CLDND1, VCL, ZNF391, ZNF607, ZNF14, PDCL3, LRMDA, ZNF564, CD52, FCGR3B, NKIRAS1, TTYH3, DOP1A, DBNL, TRAM2, MYO1B, GAPDH, F13A1, MYLK4, BBS4, PKNOX1, RTL8B, CXCR4, COTL1, TPD52, BLNK, ARRB2, JADE1, HIBADH, NQO2, DNAJC8, ZDHHC13, RFC4, ANKRD55, CXCR6, PAK2, RASGRP3, TUBB1, SCN1B, P2RX5, STIM2, STON2, HSPA8, PTPN18, OFD1, ORC2, PCF11, CRHR1, TMEM11, ZNF626, CCT2, KCND3, NAGK, ZNF439, PF4, POFUT1, SLC35F2, MPL, CHST2, CCDC152, BTLA, VXN, SH3TC2, SLC25A4, ITM2C, FCRLA, MSTO1, H2BC11, RFESD, TMEM156, MIOS, CD14, WFS1
